Paper: PMC3771688
Gene lists read by software from the paper's tables and supplementary files (Rummagene). Names were converted to human gene symbols, whatever the organism studied; row order is not kept.

Column: v1.xml-Table_2-Genes
Genes (19): ADAM29 CCDC88C CDCA7 CDYL2 CHST9 DNAJC1 EBF1 FOXQ1 HNF4G MRTFA NTN4 PDE4D PEX14 RAB3C RAD51B RANBP9 TCF7L2 TET2 TGFBR2
